Paper: PMC12771501
Gene lists read by software from the paper's tables and supplementary files (Rummagene). Names were converted to human gene symbols, whatever the organism studied; row order is not kept.

Column: mmc1.docx-5-Protein_1
Genes (17): RUNX2 PPARG TGFB1 IGF1 TNF ALPL PTH LCAT ACP5 IL6 COL3A1 ACTA2 PPARA BMP2 IL10 COL1A1 BGLAP

Column: mmc1.docx-5-Protein_2
Genes (15): COL1A1 PTH PPARA ALPL TNFSF11 TGFB1 PPARG IGF1 RUNX2 BMP2 IL10 COL3A1 IL6 BGLAP TNF
